Paper: PMC13785533
Source: Rummagene, which extracts columns of genes from supplementary tables. Genes are given as human symbols even where the study used another organism, and not in the table's order.

Column: mmc2.xlsx-Sheet1-Supplementary_Table_1-_Oral_Squamous_Cell_Carcinoma-Associated_Host_Proteins
Genes (102): ACOT1, ACOT2, ACOT4, ACOT7, AJAP1, AKT1, AKT2, AKT3, ANGPTL6, APC, BAD, BAG1, BAG2, BANP, BAX, BBC3, BCL2, BCL2L2, BSG, BTBD7, C10orf90, CA9, CABLES1, CAPN1, CASP3, CBLL1, CCDC106, CCK, CDH1, CDH3, CDKN1A, CEACAM5, CLDN18, CTNNA1, CTNNA3, DNAJB7, DYRK2, EGLN3, EP300, EPAS1, EPCAM, ERMAP, FBXO42, GML, GSDME, HACD4, HERC1, HIF1AN, HIPK1, HIPK2, JMY, KRT20, KRT7, LATS2, LIAT1, MAGEA2B, MAU2, MSLN, MT1A, MTA1, MTA3, NDRG1, NF2, NUMB, NUMBL, ONECUT3, PARD3, PAX8, PCBP4, PERP, PMAIP1, PPP1R13B, PPP1R13L, PRIMA1, PTTG1IP, RASSF1, RASSF7, RASSF8, RFFL, S100A2, S100A8, SESN3, SETD9, SFN, SLC16A3, SLC16A4, SLC2A1, SLC49A4, SMAD7, TECR, THEM4, TNFRSF10A, TNFRSF10B, TNFRSF10C, TNFRSF10D, TP53, TP53AIP1, TP53BP1, TP53BP2, TP53I3, TP63, TP73

Column: mmc2.xlsx-Sheet1-Unnamed_1
Genes (93): ACOT2, ACOT4, ACOT7, AKT2, AKT3, ANGPTL8, APC, BAD, BAG1, BAG2, BAX, BBC3, BCL2, BCL2L2, BSG, CA9, CAPN1, CASP3, CCK, CDH1, CDH3, CDKN1A, CEACAM5, CLDN18, CTNNA1, CTNNA3, DNAJB7, EGLN3, EP300, EPAS1, EPCAM, GSDME, HERC1, HIF1AN, HIPK2, JMY, KRT20, KRT7, LATS2, MAU2, MSLN, MT1A, MTA1, MTA3, NDRG1, NF2, NUMB, NUMBL, ONECUT3, PARD3, PAX8, PCBP4, PERP, PMAIP1, PPP1R13B, PPP1R13L, PRIMA1, RASSF1, RASSF7, RASSF8, S100A8, SESN3, SFN, SLC16A3, SLC16A4, SLC2A1, SLC49A4, SMAD7, TCF15, TECR, THEM4, THEM5, TNFRSF10A, TNFRSF10B, TNFRSF10C, TNFRSF10D, TP53, TP53AIP1, TP53BP1, TP53BP2, TP53I3, TP53INP1, TP63, TP73, TRIAP1, TWIST2, USP42, VENTX, VHL, YAP1, ZFP3, ZNF385A, ZNF420

Column: mmc2.xlsx-Sheet2-Supplementary_Table_1-_Oral_Squamous_Cell_Carcinoma-Associated_Host_Proteins
Genes (115): ACOT1, ACOT2, ACOT4, ACOT7, AJAP1, AKT1, AKT2, AKT3, ANGPTL6, ANGPTL8, APC, BAD, BAG1, BAG2, BANP, BAX, BBC3, BCL2, BCL2L2, BSG, BTBD7, C10orf90, CA9, CABLES1, CAPN1, CASP3, CBLL1, CCDC106, CCK, CDH1, CDH3, CDKN1A, CEACAM5, CLDN18, CTNNA1, CTNNA3, DNAJB7, DYRK2, EGLN3, EP300, EPAS1, EPCAM, ERMAP, FBXO42, GML, GSDME, HACD4, HERC1, HIF1AN, HIPK1, HIPK2, JMY, KRT20, KRT7, LATS2, LIAT1, MAGEA2B, MAU2, MSLN, MT1A, MTA1, MTA3, NDRG1, NF2, NUMB, NUMBL, ONECUT3, PARD3, PAX8, PCBP4, PERP, PMAIP1, PPP1R13B, PPP1R13L, PRIMA1, PTTG1IP, RASSF1, RASSF7, RASSF8, RFFL, S100A2, S100A8, SESN3, SETD9, SFN, SLC16A3, SLC16A4, SLC2A1, SLC49A4, SMAD7, TCF15, TECR, THEM4, THEM5, TNFRSF10A, TNFRSF10B, TNFRSF10C, TNFRSF10D, TP53, TP53AIP1, TP53BP1, TP53BP2, TP53I3, TP53INP1, TP63, TP73, TRIAP1, TWIST2, USP42, VENTX, VHL, YAP1, ZFP3, ZNF385A, ZNF420

Column: mmc3.xlsx-Sheet1-Autophagy_Signaling_Related_Genes
Genes (987): ABHD5, ABL1, ABL2, ACBD5, ACKR5, ACLY, ACP2, ACSL1, ADIPOQ, AGER, AGFG1, AGT, AGTR1, AGTR2, AKT1, AKT1S1, AKT2, AKT3, ALB, ALK, ALPI, ALPL, AMBRA1, AMFR, ANXA7, AP1AR, AP1B1, AP1G1, AP1G2, AP1M1, AP1M2, AP1S1, AP1S2, AP1S3, AP2A1, AP2A2, AP2B1, AP2M1, AP2S1, AP4M1, APAF1, APC, APOL1, APOL6, APP, ARF6, ARFIP2, ARHGAP26, ARL13B, ARL2, ARL8B, ARNT, ARSA, ARSB, ATF4, ATF6, ATG10, ATG101, ATG12, ATG13, ATG14, ATG16L1, ATG16L2, ATG2A, ATG2B, ATG3, ATG4A, ATG4B, ATG4C, ATG4D, ATG5, ATG7, ATG9A, ATG9B, ATIC, ATM, ATP13A2, ATP2A2, ATP6AP2, AUP1, AURKA, BAD, BAG1, BAG3, BAG6, BAIAP2, BAK1, BAX, BBC3, BCAS3, BCKDHA, BCL2, BCL2L1, BCL2L11, BCR, BDNF, BECN1, BECN2, BID, BIRC2, BIRC5, BIRC6, BMF, BNIP1, BNIP3, BNIP3L, BOK, BRCA1, BST2, BTK, C19orf12, C3, C9orf72, CALCOCO2, CALM1, CALM3, CAMK1, CAMK4, CAMKK2, CAMP, CANX, CAPN1, CAPN10, CAPN11, CAPN12, CAPN13, CAPN14, CAPN2, CAPN3, CAPN5, CAPN6, CAPN7, CAPN8, CAPN9, CAPNS1, CAPNS2, CASP1, CASP2, CASP3, CASP4, CASP8, CASP9, CAST, CAT, CATSPER4, CCL2, CCND1, CCND3, CCR2, CD38, CD4, CD46, CDKN1A, CDKN1B, CDKN2A, CDKN2D, CEBPB, CETN1, CFLAR, CFTR, CHEK1, CHMP1A, CHMP1B, CHMP2A, CHMP2B, CHMP3, CHMP4A, CHMP4B, CHMP4C, CHMP5, CHMP6, CHMP7, CHRND, CHUK, CISD1, CISD2, CLEC11A, CLEC12A, CLEC16A, CLN3, CLTA, CLTB, CLTC, CLU, COPZ1, COX5A, CSF2, CSHL1, CSNK2A1, CSNK2A2, CSNK2B, CTNNB1, CTSB, CTSD, CTSK, CTSL, CTSV, CX3CL1, CXCL12, CXCR3, CXCR4, CYB5A, CYBB, DACT1, DAP, DAP3, DAPK1, DAPK2, DAPK3, DCN, DDIT3, DDIT4, DDRGK1, DENND3, DEPTOR, DICER1, DIRAS3, DLC1, DNAJA3, DNAJB1, DNAJB9, DNM1, DNM1L, DNM2, DNM3, DPP4, DRAM1, DRAM2, DRD2, DRD3, DUSP4, DVL2, DYNC1H1, DYNC1I1, DYNC1I2, DYNC1LI1, DYNC1LI2, DYNLL1, DYNLL2, E2F1, EDEM1, EEF1A1, EEF2, EEF2K, EGFR, EI24, EIF2AK1, EIF2AK2, EIF2AK3, EIF2AK4, EIF2B1, EIF2S1, EIF4E, EIF4EBP1, EIF4EBP2, EIF4EBP3, EIF4G1, EIF4G2, EMC6, ENG, EP300, EPAS1, EPG5, EPHB2, EPM2A, EPO, ERBB2, ERBIN, ERFE, ERN1, ERN2, EVA1A, EXOC1, EXOC2, EXOC3, EXOC4, EXOC5, EXOC6, EXOC7, EXOC8, FAAH, FADD, FAS, FBXL2, FBXL20, FBXL4, FBXO7, FIS1, FKBP1A, FKBP1B, FKBP8, FLCN, FLT3, FLT3LG, FN1, FNBP1L, FOS, FOXO1, FOXO3, FTH1, FTL, FUNDC1, FUNDC2, FYCO1, GAA, GAB1, GABARAP, GABARAPL1, GABARAPL2, GABBR2, GAPDH, GATA4, GBA1, GFAP, GFER, GHRL, GJA4, GLIPR2, GNAI3, GNRH2, GOLGA2, GOPC, GORASP1, GORASP2, GPR18, GPR37, GRAMD1A, GRB2, GRID1, GRID2, GRP, GSK3B, HAP1, HARBI1, HBB, HDAC1, HDAC10, HDAC2, HDAC6, HDAC8, HERC1, HGS, HIF1A, HIVEP2, HMGB1, HMOX1, HPSE, HRAS, HSF1, HSP90AA1, HSP90AB1, HSPA5, HSPA8, HSPB8, HSPG2, HTR2B, HTT, ICMT, IDO1, IFI16, IFNG, IFNGR1, IFT88, IGBP1, IGF1, IGF1R, IKBKB, IKBKE, IKBKG, IL11, IL17A, IL1B, IL2, IL24, IL3, IL33, IL6, INS, INSR, IRF8, IRGM, IRS1, IRS2, IRS4, ITGA3, ITGA6, ITGB1, ITGB4, ITPR1, ITPR2, ITPR3, JAK1, JAK2, JAK3, JMY, JUN, KAT8, KDM4A, KDR, KEAP1, KIF25, KIF5B, KIF5C, KLHL24, KLHL3, KRAS, KRT18, LACRT, LAMP1, LAMP2, LAMP3, LAMTOR1, LAMTOR2, LAMTOR3, LAMTOR4, LAMTOR5, LAPTM4B, LARP1, LCK, LEP, LEPR, LETM1, LGALS8, LIX1, LIX1L, LMX1B, LRBA, LRRK2, LRSAM1, LZTS1, MAF1, MAP1LC3A, MAP1LC3B, MAP1LC3B2, MAP1LC3C, MAP1S, MAP2K1, MAP2K2, MAP2K4, MAP2K5, MAP2K7, MAP3K14, MAP3K7, MAP4K3, MAPK1, MAPK10, MAPK14, MAPK15, MAPK3, MAPK8, MAPK8IP1, MAPK9, MAPKAP1, MAPT, MARK2, MBOAT4, MBTPS2, MCL1, MCOLN1, MCOLN3, MDM2, MEFV, MEGF10, MET, MFN1, MFN2, MFSD8, MID2, MITF, MLST8, MMP10, MOAP1, MRAS, MT3, MTCL2, MTDH, MTERF3, MTM1, MTMR14, MTMR3, MTMR4, MTOR, MVB12A, MVB12B, MYC, MYD88, MYL3, MYOCD, NACC1, NAF1, NAMPT, NBR1, NCF1, NCKAP1, NCOA4, NCR3, NDRG1, NEU3, NFE2L2, NFKB1, NFKBIA, NFKBIB, NFKBID, NFKBIE, NFKBIZ, NGF, NHLRC1, NKX2-3, NLRC4, NLRP4, NLRP6, NLRX1, NOD1, NOD2, NOS1, NOS2, NOS3, NPC1, NQO1, NR1D1, NRAS, NRBF2, NRBP2, NRG1, NRG2, NRG3, NRG4, NSFL1C, NUPR1, OCRL, OGT, OPA1, OPTN, OSTM1, P3R3URF-PIK3R3, P4HB, PACS2, PAFAH1B2, PAK1, PARK7, PARP1, PCGF1, PCNT, PDK1, PDK2, PDK4, PDPK1, PEG3, PELP1, PEX14, PEX3, PEX5, PGAM5, PHAF1, PHB2, PHF23, PIK3C2A, PIK3C2B, PIK3C3, PIK3CA, PIK3CB, PIK3CD, PIK3R1, PIK3R2, PIK3R3, PIK3R4, PIKFYVE, PIM2, PINK1, PIP4K2A, PIP4K2B, PIP4K2C, PJVK, PKM, PLA2G4A, PLAA, PLCE1, PLCG1, PLD1, PLD2, PLEKHF1, PLEKHM1, PLG, PLIN2, PLIN3, PLK2, POLDIP2, POLG, PPARG, PPFIA4, PPP1R15A, PPP2CA, PPP2CB, PPP2R1A, PPP2R1B, PPP2R2B, PPP2R2C, PPP2R2D, PPP2R3A, PPP2R3B, PPP2R3C, PPP2R5A, PPP2R5B, PPP2R5C, PPP2R5D, PPP2R5E, PRAP1, PRKAA1, PRKAA2, PRKAB1, PRKAB2, PRKACA, PRKACB, PRKACG, PRKAG1, PRKAG2, PRKAG3, PRKAR1A, PRKCA, PRKCB, PRKCD, PRKCG, PRKCQ, PRKD1, PRKDC, PRKN, PRNP, PRR5, PSAP, PSEN1, PTEN, PTGER2, PTK6, PTPN2, PTPN22, PYCARD, QSOX1, RAB11A, RAB12, RAB19, RAB1A, RAB1B, RAB24, RAB32, RAB33B, RAB39A, RAB39B, RAB43, RAB5A, RAB7A, RAB7B, RAB8A, RAC1, RAC3, RAF1, RALA, RALB, RALGAPB, RAPGEF3, RASD2, RASIP1, RB1, RB1CC1, RCAN1, RELA, RETREG1, RETREG2, RETREG3, RGS19, RHEB, RICTOR, RIMOC1, RIPK1, RIPK2, RMC1, RNASE1, RNASEL, RNF103-CHMP3, RNF152, RNF166, RNF185, RNF213, RNF41, RNF5, RNF7, ROCK1, ROCK2, RPN2, RPS27A, RPS6KB1, RPS6KB2, RPTOR, RRAGA, RRAGB, RRAGC, RRAGD, RRAS, RRAS2, RUBCN, RUBCNL, RUFY4, RUNX1, RYR2, S100A8, S100A9, S1PR3, SAR1A, SBF2, SCD, SCOC, SDHB, SEC16A, SEC16B, SERPINA1, SERPINH1, SESN1, SESN2, SGSM2, SH3BP4, SH3GLB1, SHC1, SIDT2, SIK2, SIN3A, SIN3B, SIRT1, SIRT2, SIRT3, SIRT6, SLC1A5, SLC25A46, SLC33A1, SLC38A9, SLC3A2, SLC7A5, SMAD2, SMAD4, SMCR8, SMPD1, SMURF1, SMYD3, SNAI1, SNAP29, SNAPIN, SNCA, SNF8, SNRPE, SNX14, SNX30, SNX7, SOAT1, SOD1, SOD2, SORCS2, SOS1, SOX2, SPATA18, SPATA33, SPG11, SPHK1, SPNS1, SPP1, SPTLC1, SPTLC2, SPTSSA, SQSTM1, SRC, SREBF2, SRPX, ST13, STAM, STAM2, STAT1, STAT3, STBD1, STIM1, STING1, STK11, STK38, STUB1, STX12, STX17, STX7, STX8, SUPT20H, SUPT5H, SVIP, SYK, SYNPO2, SYT11, TAB2, TAB3, TACR2, TANK, TAS1R3, TAX1BP1, TBC1D10A, TBC1D10B, TBC1D10C, TBC1D12, TBC1D14, TBC1D16, TBC1D17, TBC1D25, TBC1D4, TBC1D5, TBC1D7, TBC1D9, TBC1D9B, TBK1, TCHP, TCIRG1, TECPR1, TECPR2, TELO2, TEX264, TFE3, TFEB, TGFB1, TGFBRAP1, THBS2, THPO, TICAM1, TICAM2, TIGAR, TLR1, TLR3, TLR4, TLR5, TLR6, TLR7, TLR9, TM9SF1, TMBIM6, TMEM208, TMEM230, TMEM39A, TMEM41B, TMEM59, TMEM74, TNF, TNFRSF10B, TNFSF10, TOLLIP, TOMM20, TOMM22, TOMM40, TOMM5, TOMM6, TOMM7, TOMM70, TOP1MT, TP53, TP53INP1, TP53INP2, TP63, TP73, TPCN1, TPCN2, TRADD, TRAF1, TRAF2, TRAF6, TRAPPC1, TRAPPC10, TRAPPC2, TRAPPC3, TRAPPC4, TRAPPC5, TRAPPC6A, TRAPPC8, TRAPPC9, TRIB3, TRIM13, TRIM17, TRIM21, TRIM22, TRIM5, TRIM65, TRIM8, TSC1, TSC2, TSG101, TUBA1A, TUBA1B, TUBA1C, TUBA3D, TUBA3E, TUBA4A, TUBA4B, TUBA8, TUBAL3, TUBB1, TUBB2A, TUBB2B, TUBB3, TUBB4A, TUBB4B, TUBB6, TUBB8, TUBB8B, TUFM, TUSC1, UBA5, UBA52, UBAP1, UBASH3B, UBB, UBC, UBE2A, UBE2D2, UBE2D3, UBE2L3, UBE2N, UBQLN1, UBQLN2, UBQLN4, UBR4, UBXN2A, UBXN2B, UBXN6, UCP2, UFC1, UFL1, UFM1, ULK1, ULK2, ULK3, UMOD, USP10, USP13, USP19, USP30, USP33, UVRAG, VAMP3, VAMP7, VAMP8, VCP, VDAC1, VDAC2, VDAC3, VEGFA, VIM, VMP1, VPS11, VPS13A, VPS16, VPS18, VPS25, VPS28, VPS33A, VPS36, VPS37A, VPS37B, VPS37C, VPS37D, VPS39, VPS41, VPS4A, VPS4B, VPS51, VTA1, VTI1A, VTI1B, WAC, WASHC1, WDFY3, WDFY4, WDR24, WDR41, WDR45, WDR45B, WDR6, WDR81, WIPI1, WIPI2, XBP1, XPO1, YKT6, YOD1, YWHAQ, ZBTB24, ZC3H12A, ZFYVE1, ZFYVE26, ZKSCAN3

Column: mmc5.xlsx-Sheet1-Unnamed_2; mmc7.xlsx-Sheet1-Unnamed_2; mmc9.xlsx-Sheet1-Unnamed_2; mmc11.xlsx-Sheet1-Unnamed_2; mmc13.xlsx-Sheet1-Unnamed_2; and 5 more
Genes (25): AKT1, AKT2, AKT3, APC, BAD, BCL2, BSG, CASP3, CDH1, CDKN1A, CTNNA1, CTNNB1, EP300, EPAS1, GSK3B, HIF1A, MDM2, MTA1, PARD3, SFN, SMAD7, TP53, TP53BP1, VHL, YAP1

Column: mmc5.xlsx-Sheet1-Unnamed_4; mmc7.xlsx-Sheet1-Unnamed_4; mmc9.xlsx-Sheet1-Unnamed_4; mmc11.xlsx-Sheet1-Unnamed_4; mmc13.xlsx-Sheet1-Unnamed_4; and 5 more
Genes (26): AKT1, BRCA1, CALM3, COX5A, CTNNB1, EEF2, EGFR, EP300, GRB2, HDAC1, HSP90AA1, HSPA8, HTT, MAPK1, MTOR, RACK1, RPS27A, SNRPE, SQSTM1, SRC, STAT3, TP53, TUFM, UBA52, UBB, UBC

Column: mmc5.xlsx-Sheet2-Supplementary_Table_3-Capnocytophaga_gingivalis-input_data
Genes (49): AKT1, AKT2, AKT3, APC, BAD, BCL2, BRCA1, BSG, CALM3, CASP3, CDH1, CDKN1A, COX5A, CTNNA1, CTNNB1, EEF2, EGFR, EP300, EPAS1, GRB2, GSK3B, HDAC1, HIF1A, HSP90AA1, HSPA8, HTT, MAPK1, MDM2, MTA1, MTOR, PARD3, RACK1, RPS27A, SFN, SMAD7, SNAI1, SNRPE, SQSTM1, SRC, STAT3, TP53, TP53BP1, TUFM, UBA52, UBB, UBC, VHL, VIM, YAP1

Column: mmc6.xlsx-Sheet1-Unnamed_1
Genes (52): AKT1, AKT2, AKT3, APC, BAD, BCL2, BRCA1, BSG, CALM3, CASP3, CD44, CDH1, CDKN1A, COX5A, CTNNA1, CTNNB1, EEF2, EGFR, EP300, EPAS1, GRB2, GSK3B, HDAC1, HIF1A, HSP90AA1, HSPA8, HTT, MAPK1, MDM2, MTA1, MTOR, NDUFA13, PARD3, PRPF19, RACK1, RPS27A, SFN, SMAD7, SNAI1, SNRPE, SQSTM1, SRC, STAT3, TP53, TP53BP1, TUFM, UBA52, UBB, UBC, VHL, VIM, YAP1

Column: mmc7.xlsx-Sheet1-Supplementary_Table_5-Fusobacterium_nucleatum-input_data
Genes (43): AKT2, BCL2L11, BMX, CASP1, CCND1, CDH1, CDH2, CDK7, CDK9, CDKN1A, CDKN1B, CSNK2A1, CSNK2A2, CSNK2A3, CTNNB1, DAPK1, FRMD5, GCK, GRK2, HMGB1, IL1B, MMP13, MMP2, MMP3, MMP9, MYC, NLRP3, OVOL1, PKMYT1, PRKCE, PRKDC, PYCARD, ROCK1, ROCK2, ROS1, RPL4, RPS6KB1, SACK1D, SNAI1, TP53, VIM, YY1, ZYX

Column: mmc7.xlsx-Sheet2-Supplementary_Table_5-Fusobacterium_nucleatum-input_data
Genes (86): AKT1, AKT2, AKT3, APC, BAD, BCL2, BCL2L11, BMX, BRCA1, BSG, CALM3, CASP1, CASP3, CCND1, CDH1, CDH2, CDK7, CDK9, CDKN1A, CDKN1B, COX5A, CSNK2A1, CSNK2A2, CSNK2A3, CTNNA1, CTNNB1, DAPK1, EEF2, EGFR, EP300, EPAS1, FRMD5, GCK, GRB2, GRK2, GSK3B, HDAC1, HIF1A, HMGB1, HSP90AA1, HSPA8, HTT, IL1B, MAPK1, MDM2, MMP13, MMP2, MMP3, MMP9, MTA1, MTOR, MYC, NLRP3, OVOL1, PARD3, PKMYT1, PRKCE, PRKDC, PYCARD, RACK1, ROCK1, ROCK2, ROS1, RPL4, RPS27A, RPS6KB1, SACK1D, SFN, SMAD7, SNAI1, SNRPE, SQSTM1, SRC, STAT3, TP53, TP53BP1, TUFM, UBA52, UBB, UBC, VHL, VIM, XRCC6, YAP1, YY1, ZYX

Column: mmc8.xlsx-Sheet1-Unnamed_1
Genes (95): ACTN4, AKT1, AKT2, AKT3, APC, BAD, BCL2, BCL2L11, BMX, BRCA1, BSG, CALM3, CASP1, CASP3, CCND1, CDH1, CDH2, CDK7, CDK9, CDKN1A, CDKN1B, COX5A, CSNK1D, CSNK2A1, CSNK2A2, CSNK2A3, CSNK2B, CTNNA1, CTNNB1, DAPK1, EEF2, EGFR, EML4, EP300, EPAS1, GRB2, GRK2, GSK3B, HDAC1, HIF1A, HMGB1, HMMR, HSP90AA1, HSPA8, HTT, IL1B, MAPK1, MDM2, MMP13, MMP2, MMP3, MMP9, MOS, MTA1, MTOR, MYC, NDUFA13, NLRP3, PARD3, PKMYT1, PRKCE, PRKDC, PYCARD, RACK1, ROCK1, ROCK2, ROS1, RPL4, RPS27A, RPS6KB1, RRAS, SACK1D, SFN, SLC2A1, SMAD7, SNAI1, SNRPE, SQSTM1, SRC, STAT3, SYMPK, TIMP1, TIMP2, TP53, TP53BP1, TUFM, UBA52, UBB, UBC, VHL, VIM, XRCC6, YAP1, YY1, ZYX

Column: mmc9.xlsx-Sheet1-Supplementary_Table_7-Lactiplantibacillus_plantarum-input_data
Genes (16): ARAF, CACNA1D, ERBB4, FGFR4, FOS, GRB2, HRAS, INSR, MAP2K1, MAPK14, MAPK9, MRAS, PRKACA, PRKCB, PTEN, TAB2

Column: mmc9.xlsx-Sheet2-Supplementary_Table_7-Lactiplantibacillus_plantarum-input_data
Genes (62): AKT1, AKT2, AKT3, APC, ARAF, BAD, BCL2, BRCA1, BSG, CACNA1D, CALM3, CASP3, CDH1, CDKN1A, COX5A, CTNNA1, CTNNB1, EEF2, EGFR, EP300, EPAS1, ERBB4, FGFR4, FOS, GRB2, GSK3B, HDAC1, HIF1A, HRAS, HSP90AA1, HSPA8, HTT, INSR, MAP2K1, MAPK1, MAPK14, MAPK9, MDM2, MRAS, MTA1, MTOR, PARD3, PRKACA, PRKCB, PTEN, RACK1, RPS27A, SFN, SMAD7, SNRPE, SQSTM1, SRC, STAT3, TAB2, TP53, TP53BP1, TUFM, UBA52, UBB, UBC, VHL, YAP1

Column: mmc10.xlsx-Sheet1-Unnamed_1
Genes (65): AKT1, AKT2, AKT3, APC, ARAF, BAD, BCL2, BRCA1, BSG, CACNA1D, CALM3, CASP3, CDH1, CDKN1A, COX5A, CTNNA1, CTNNB1, EEF2, EGFR, EP300, EPAS1, ERBB4, FGFR4, FOS, GRB2, GSK3B, HDAC1, HIF1A, HRAS, HSP90AA1, HSPA8, HTT, INSR, ITGB1, MAP2K1, MAPK1, MAPK14, MAPK9, MDM2, MRAS, MTA1, MTOR, PARD3, PRKACA, PRKCB, PRPF19, PTEN, RACK1, RPS27A, SFN, SMAD7, SNRPE, SQSTM1, SRC, STAT3, TAB2, TP53, TP53BP1, TUFM, UBA52, UBB, UBC, UQCRC2, VHL, YAP1

Column: mmc11.xlsx-Sheet1-Supplementary_Table_9-Lactobacillus-input_data
Genes (9): BMP2, FOS, HAO1, HAO2, LDHA, LDHAL6A, LDHAL6B, LDHB, LDHC

Column: mmc11.xlsx-Sheet2-Supplementary_Table_9-Lactobacillus-input_data
Genes (56): AKT1, AKT2, AKT3, APC, BAD, BCL2, BMP2, BRCA1, BSG, CALM3, CASP3, CDH1, CDKN1A, COX5A, CTNNA1, CTNNB1, EEF2, EGFR, EP300, EPAS1, FOS, GRB2, GSK3B, HAO1, HAO2, HDAC1, HIF1A, HSP90AA1, HSPA8, HTT, LDHA, LDHAL6A, LDHAL6B, LDHB, LDHC, MAPK1, MDM2, MTA1, MTOR, PARD3, RACK1, RPS27A, SFN, SMAD7, SNRPE, SQSTM1, SRC, STAT3, TP53, TP53BP1, TUFM, UBA52, UBB, UBC, VHL, YAP1

Column: mmc12.xlsx-Sheet1-Unnamed_1
Genes (59): AKT1, AKT2, AKT3, APC, BAD, BCL2, BMP2, BRCA1, BSG, CALM3, CASP3, CD44, CDH1, CDKN1A, COX5A, CTNNA1, CTNNB1, EEF2, EGFR, EP300, EPAS1, FOS, GOT2, GRB2, GSK3B, HDAC1, HIF1A, HSP90AA1, HSPA8, HTT, LDHA, LDHAL6A, LDHAL6B, LDHC, MAPK1, MDM2, MTA1, MTOR, NDUFA13, PARD3, PRPF19, RACK1, RPS27A, SFN, SMAD5, SMAD7, SNRPE, SQSTM1, SRC, STAT3, TKT, TP53, TP53BP1, TUFM, UBA52, UBB, UBC, VHL, YAP1

Column: mmc13.xlsx-Sheet2-Supplementary_Table_11-Peptostreptococcus_stomatis-input_data
Genes (51): AKT1, AKT2, AKT3, APC, BAD, BCL2, BRCA1, BSG, CALM3, CASP3, CDH1, CDKN1A, COX5A, CTNNA1, CTNNB1, DSTN, EEF2, EGFR, EP300, EPAS1, FOS, GCG, GRB2, GSK3B, HDAC1, HIF1A, HSP90AA1, HSPA8, HTT, MAPK1, MDM2, MTA1, MTOR, PARD3, RACK1, RPS27A, SFN, SLC16A1, SMAD7, SNRPE, SQSTM1, SRC, STAT3, TP53, TP53BP1, TUFM, UBA52, UBB, UBC, VHL, YAP1

Column: mmc14.xlsx-Sheet1-Unnamed_1
Genes (56): ACTG1, AKT1, AKT2, AKT3, APC, BAD, BCL2, BRCA1, BSG, CALM3, CASP3, CD44, CDH1, CDKN1A, COX5A, CTNNA1, CTNNB1, DSTN, EEF2, EGFR, EP300, EPAS1, FOS, GCG, GNAS, GRB2, GSK3B, HDAC1, HIF1A, HSP90AA1, HSPA8, HTT, MAPK1, MDM2, MTA1, MTOR, NDUFA13, PARD3, PRPF19, RACK1, RPS27A, SFN, SLC16A1, SMAD7, SNRPE, SQSTM1, SRC, STAT3, TP53, TP53BP1, TUFM, UBA52, UBB, UBC, VHL, YAP1

Column: mmc15.xlsx-Sheet1-Supplementary_Table_13-Porphyromonas_gingivalis-input_data
Genes (25): ACSS2, AKT1, BCL2L1, CASP3, CDK2, CREBBP, CTNNB1, EGF, EGFR, EP300, FN1, FOS, GRB2, HBA2, HBB, HBG2, HBZ, HRAS, IL6, JAK2, MTOR, MYC, NFKB1, PIK3R1, STAT3

Column: mmc15.xlsx-Sheet2-Supplementary_Table_13-Porphyromonas_gingivalis-input_data
Genes (64): ACSS2, AKT1, AKT2, AKT3, APC, BAD, BCL2, BCL2L1, BRCA1, BSG, CALM3, CASP3, CDH1, CDK2, CDKN1A, COX5A, CREBBP, CTNNA1, CTNNB1, EEF2, EGF, EGFR, EP300, EPAS1, FN1, FOS, GRB2, GSK3B, HBA2, HBB, HBG2, HBZ, HDAC1, HIF1A, HRAS, HSP90AA1, HSPA8, HTT, IL6, JAK2, MAPK1, MDM2, MTA1, MTOR, MYC, NFKB1, PARD3, PIK3R1, RACK1, RPS27A, SFN, SMAD7, SNRPE, SQSTM1, SRC, STAT3, TP53, TP53BP1, TUFM, UBA52, UBB, UBC, VHL, YAP1

Column: mmc16.xlsx-Sheet1-Unnamed_1
Genes (72): ACACA, ACSS2, AKT1, AKT2, AKT3, APC, BAD, BCL2, BCL2L1, BRCA1, BSG, CALM3, CASP3, CDH1, CDK2, CDKN1A, COX5A, CREBBP, CTNNA1, CTNNB1, CXCL8, EEF2, EGF, EGFR, EP300, EPAS1, FN1, FOS, GRB2, GSK3B, HBA2, HBB, HBG2, HBZ, HDAC1, HIF1A, HRAS, HSP90AA1, HSPA8, HTT, IL6, JAK2, MAPK1, MDM2, MTA1, MTOR, MYC, NDUFA13, NFKB1, PARD3, PIK3R1, PRPF19, RACK1, RELA, RPS27A, SFN, SLC2A1, SMAD7, SNRPE, SQSTM1, SRC, STAT3, TGFB1, TNF, TP53, TP53BP1, TUFM, UBA52, UBB, UBC, VHL, YAP1

Column: mmc17.xlsx-Sheet1-Supplementary_Table_15-Prevotella_intermedia-input_data
Genes (9): ACO2, CA2, CTH, CYP3A5, DECR1, FES, IL1B, IL6, XDH

Column: mmc17.xlsx-Sheet2-Supplementary_Table_15-Prevotella_intermedia-input_data
Genes (57): ACO2, AKT1, AKT2, AKT3, APC, BAD, BCL2, BRCA1, BSG, CA2, CALM3, CASP3, CDH1, CDKN1A, COX5A, CTH, CTNNA1, CTNNB1, CYP3A5, DECR1, EEF2, EGFR, EP300, EPAS1, FES, GRB2, GSK3B, HDAC1, HIF1A, HSP90AA1, HSPA8, HTT, IL1A, IL1B, IL6, MAPK1, MDM2, MTA1, MTOR, PARD3, RACK1, RPS27A, SFN, SMAD7, SNRPE, SQSTM1, SRC, STAT3, TP53, TP53BP1, TUFM, UBA52, UBB, UBC, VHL, XDH, YAP1

Column: mmc18.xlsx-Sheet1-Unnamed_1
Genes (65): ACO2, AKT1, AKT2, AKT3, APC, BAD, BCL2, BRCA1, BSG, CA2, CALM3, CASP3, CD44, CDH1, CDKN1A, COX5A, CTNNA1, CTNNB1, DPYSL2, EEF2, EGFR, EP300, EPAS1, FES, GRB2, GSDMD, GSK3B, HDAC1, HIF1A, HSP90AA1, HSPA8, HTT, IL12RB1, IL17A, IL1A, IL1B, IL1R1, IL23A, IL6, MAPK1, MDH2, MDM2, MTA1, MTOR, NDUFA13, PARD3, PRPF19, RACK1, RPS27A, SFN, SLC9A1, SMAD7, SNRPE, SQSTM1, SRC, STAT3, TNF, TP53, TP53BP1, TUFM, UBA52, UBB, UBC, VHL, YAP1

Column: mmc19.xlsx-Sheet2-Supplementary_Table_17-Streptococcus_anginosus-input_data
Genes (48): AKT1, AKT2, AKT3, APC, BAD, BCL2, BRCA1, BSG, CALM3, CASP3, CDH1, CDKN1A, COX5A, CTNNA1, CTNNB1, EEF2, EGFR, EP300, EPAS1, GRB2, GSK3B, HDAC1, HIF1A, HSP90AA1, HSPA8, HTT, MAPK1, MDM2, MTA1, MTOR, PARD3, PTGS2, RACK1, RPS27A, SFN, SMAD7, SNRPE, SQSTM1, SRC, STAT3, TP53, TP53BP1, TUFM, UBA52, UBB, UBC, VHL, YAP1

Column: mmc20.xlsx-Sheet1-Unnamed_1
Genes (51): AKT1, AKT2, AKT3, APC, BAD, BCL2, BRCA1, BSG, CALM3, CASP3, CD44, CDH1, CDKN1A, COX5A, CTNNA1, CTNNB1, EEF2, EGFR, EP300, EPAS1, GRB2, GSK3B, HDAC1, HIF1A, HSP90AA1, HSPA8, HTT, MAPK1, MDM2, MTA1, MTOR, NDUFA13, PARD3, PRPF19, PTGS2, RACK1, RPS27A, SFN, SMAD7, SNRPE, SQSTM1, SRC, STAT3, TP53, TP53BP1, TUFM, UBA52, UBB, UBC, VHL, YAP1

Column: mmc21.xlsx-Sheet1-Supplementary_Table_19-Streptococcus_gordonii-input_data
Genes (16): AKT1, CYP2E1, FN1, GRB2, GSTP1, MAPK1, MAPK8, MDM2, RPL11, RPL37A, RPL9, RPLP0, SRC, TP53, WDR5, ZEB2

Column: mmc21.xlsx-Sheet2-Supplementary_Table_19-Streptococcus_gordonii-input_data
Genes (57): AKT1, AKT2, AKT3, APC, BAD, BCL2, BRCA1, BSG, CALM3, CASP3, CDH1, CDKN1A, COX5A, CTNNA1, CTNNB1, CYP2E1, EEF2, EGFR, EP300, EPAS1, FN1, GRB2, GSK3B, GSTP1, HDAC1, HIF1A, HSP90AA1, HSPA8, HTT, MAPK1, MAPK8, MDM2, MTA1, MTOR, PARD3, RACK1, RPL11, RPL37A, RPL9, RPLP0, RPS27A, SFN, SMAD7, SNRPE, SQSTM1, SRC, STAT3, TP53, TP53BP1, TUFM, UBA52, UBB, UBC, VHL, WDR5, YAP1, ZEB2

Column: mmc22.xlsx-Sheet1-Unnamed_1
Genes (61): AKT1, AKT2, AKT3, APC, BAD, BCL2, BRCA1, BSG, CALM3, CASP3, CDH1, CDKN1A, COX5A, CTBP1, CTNNA1, CTNNB1, CYP2E1, EEF2, EGFR, EP300, EPAS1, FN1, GRB2, GSK3B, GSTP1, HDAC1, HIF1A, HSP90AA1, HSPA8, HTT, MAPK1, MAPK8, MDM2, MTA1, MTOR, NDUFA13, PARD3, PRPF31, RACK1, RPL11, RPL37A, RPL9, RPLP0, RPS27A, SFN, SLC2A1, SMAD7, SNRPE, SQSTM1, SRC, STAT3, TP53, TP53BP1, TUFM, UBA52, UBB, UBC, VHL, WDR5, YAP1, ZEB2

Column: mmc23.xlsx-Sheet1-Supplementary_Table_21-Streptococcus_mitis-input_data; mmc23.xlsx-Sheet2-Supplementary_Table_21-Streptococcus_mitis-input_data
Genes (85): ACHE, ACO2, AKR1A1, AKT1, AKT2, AKT3, ALB, ALDH2, ALDH3A2, ALDH7A1, AOX1, APC, AVP, BAD, BCL2, BCL2L1, BRCA1, BSG, CALM3, CASP3, CAT, CDH1, CDK2, CDKN1A, COX5A, CTNNA1, CTNNB1, CYP1B1, CYP3A5, DECR1, EEF2, EGF, EGFR, EP300, EPAS1, FASLG, FN1, FOS, GRB2, GSK3B, HBA2, HBB, HBG2, HDAC1, HIF1A, HSP90AA1, HSPA8, HTT, IL6, ITGAM, JUN, MAPK1, MAPK8, MDM2, MMP9, MT2A, MTA1, MTOR, NFKB1, NFKBIA, PARD3, PPARG, PTPN1, RACK1, RPS27A, SFN, SHMT1, SHMT2, SMAD7, SNRPE, SOD1, SQSTM1, SRC, STAT3, TP53, TP53BP1, TRPA1, TUFM, TYRP1, UBA52, UBB, UBC, VHL, XDH, YAP1

Column: mmc24.xlsx-Sheet1-Unnamed_1
Genes (92): ACHE, ACO2, AKR1A1, AKT1, AKT2, AKT3, ALB, ALDH2, ALDH3A2, ALDH7A1, APC, APP, BABAM2, BAD, BCL2, BCL2L1, BRCA1, BSG, CALM3, CASP3, CAT, CDH1, CDK2, CDKN1A, COX5A, CTNNA1, CTNNB1, CYP1B1, CYP3A5, CYP4A11, EEF2, EGF, EGFR, EP300, EPAS1, FASLG, FN1, FOS, GRB2, GSK3B, GSTP1, HBA2, HBB, HBG2, HDAC1, HIF1A, HSD17B2, HSP90AA1, HSPA8, HTT, IL6, ITGAM, JAM3, JUN, MAPK1, MAPK8, MDH2, MDM2, MITF, MMP9, MTA1, MTOR, NDUFA13, NFKB1, NFKBIA, PARD3, PPARG, PRKCE, PRPF19, PTPN1, RACK1, RPS27A, SFN, SHMT1, SHMT2, SLC2A1, SMAD7, SNRPE, SOD1, SQSTM1, SRC, STAT3, TP53, TP53BP1, TRPA1, TUFM, TYRP1, UBA52, UBB, UBC, VHL, YAP1

Column: mmc25.pdf-0-Gene
Genes (10): CSNK2B, DAPK1, HMGB1, HSP90AA1, HSPA8, MMP9, MYC, NLRP3, SYMPK, TP53

Column: mmc25.pdf-1-EGFR
Genes (7): CTNNB1, FN1, MTOR, SLC2A1, SRC, UBA52, UBC
